Paper: PMC7994520 (part 1 of 4)
Source: Rummagene, which extracts columns of genes from supplementary tables. Genes are given as human symbols even where the study used another organism, and not in the table's order.

Column: Table_2.XLSX-cytoplasmic_fraction-Unnamed_3
Caption: Positive hits in each fraction were identified using cut-off parameters of q-value < 0.25 (**Supplementary Table S3**)  Proteins upregulated and downregulated (q < 0.25) in the cytoplasmic, supernatant, and nuclear fractions of A549 cells treated with EGF, TGFβ, or the combination versus untreated controls  Click here for additional data file
Genes (221): ZNRD2 SEC14L2 MYH9 ILK NAGK UBE2V2 TGFB1I1 FN1 SMC1A TPD52 ARFGAP1 CTPS1 CAPN2 LACC1 REXO2 EML1 PTPRF NNMT ZYX ADA AMIGO2 PDE4D TAGLN MYO18A TCP11L1 AFF4 NAP1L1 AFAP1L2 BLOC1S2 JPT1 DPP9 ITGAV GALNT2 FADS2 SNRPD3 SH3GLB2 SH3KBP1 CALB2 ACSL4 RDX EGFR CNOT12 STRA6 AHNAK2 TGFBI PLPP2 JAG1 PLEKHS1 VCAN ZFHX3 LGALS1 EPHB2 LAMC2 DDX27 KPNA1 MRC2 PLOD2 MAPRE3 TIMP2 CST3 IGFBP4 DYNLT3 ARPIN TP53I3 RBP1 SGPP1 PRAF2 SLC4A2 TGM2 ITGB1 CDH2 TNS1 CCN2 TES INPP4B BAIAP2L1 TSLIG3A RSU1 UACA VCL PLEK2 PLOD1 SLC7A1 YIPF5 LSM5 YTHDF2 MYL6 FERMT2 CDK6 NPC2 FLNA KIF18B ARFIP2 ACTR1A CD55 TOM1 SEC23IP LMCD1 GPC6 SPTBN1 TJP1 PNMA1 MSN TWF2 HSPA5 SEPTIN6 PGM2L1 ARHGEF18 PPP1R14B NAP1L4 CCDC80 B4GALT1 ZPR1 SPCS2 PRSS23 CNN2 PLS3 PPA1 P4HA2 GFPT2 UBA6 CCT6B FKBP9 PTPRA VPS28 USP11 ENO3 PAWR MYADM PXN OCIAD2 FKBP10 PYGL SPTAN1 PNP CEP170 ITGA2 SERPINE1 LSM14A ALYREF TUBA4A SLC10A3 SERPINE2 S100A13 PEA15 BLM LGMN ERP44 HSPB1 PALLD BAG3 CMIP SEMA3C GTF2E1 MAPK15 DNAJB11 COL4A2 RELL1 P4HA1 DNM1 ACTN1 ITGB4 LDLR PDLIM7 S100A16 CTSB SLC2A1 PTPN12 CNN3 GOLGB1 PLOD3 EIF4EBP1 GSTO1 SEPTIN10 S100A3 FOXP1 DCD CEP164 NAE1 FHL2 FERMT1 TIMP1 ABR HSBP1 VIM PODXL EIF5B NOSIP PTK2 CNOT1 TAX1BP3 LAMC1 ASAP2 SLC4A7 CSRP1 TRIM47 DPYSL3 FLNB BPGM ITGA11 NRP2 PLIN3 IGBP1 GOPC GLS RUFY1 EPHA2 EHD4 FSCN1 IGFBP7 NEK7 HTATSF1 CIRBP CLIC4 SEPTIN7 CD59 NT5E FHOD1 MYH14 ITGB6 TUBB3

Column: Table_2.XLSX-cytoplasmic_fraction-Unnamed_9
Genes (369): COASY LONP1 FAH EXOC7 HADH MTHFD2 GMDS ACOT2 NAMPT PYCARD EMC2 CTNNB1 ARRB1 PNMA2 TACC1 MRPL24 USP9X PNPT1 C8orf33 MESD SMAD2 SHMT1 PDHX PDHB UGDH ECI1 GSKIP TMX2 CPT1A RAB5B RPAP3 CASP7 TMEM106B LACTB2 CALU HTATIP2 SRP14 GALM PTGES2 STOM GCLM IL18 ABHD10 REEP6 HNRNPL C1QBP DHFR ASB9 ILF2 COMMD4 ATP6V0D1 GLG1 RPLP1 HSPA2 DPM1 SF3B1 STK24 ANXA4 CKAP4 COPS7A ATP5PB RRM2 SRC SLC1A5 CTSC EHD2 S100P PAPSS2 LANCL1 ACAT2 EGLN1 HMGCS1 CISD2 PC RPS3A NUP43 CPLX2 FAM107B CTSD RNPEP CBR3 MRPL11 RANBP2 CD109 UBXN1 PGPEP1 CNTN1 ACADSB ALG1 USF1 NPTN SQOR ALCAM PDCD4 OGDH GCN1 COX6B1 IFT27 DECR1 LSM7 CYP4F11 CES1 MRPL28 RBPMS MAP2K3 POLR2H RAD23A PUDP DLAT GCLC PRCP SETD3 RBM8A S100A9 ATP2B1 IMMT CD47 BAG2 GLDC CPT2 NDUFB1 TRMT61A BLVRB CXCL5 RHOT2 SPAG7 TIMM50 MID1 G6PD SARS2 LAGE3 ANXA13 SLC12A2 HEXB ALDH4A1 FLAD1 ACTR10 ACACA PMPCB POR CAMK2D SELENBP1 CEACAM6 POLDIP2 IFI35 TOM1L1 PCYT2 TIMM13 ARSL CAT GNAQ NDUFAB1 NACA GINS4 PRDX3 MYO15B SUCLG2 SRXN1 ACAA2 BET1 YAP1 TST SSH3 PPA2 CISD1 RNF213 ATXN10 CHMP3 AKR1B10 PAICS MARCKS RAB10 CTBP1 EZR CRYZ ELAVL1 TBL1XR1 AGR2 ALDH3B1 ACAA1 PSMC1 GDI2 PLS1 ALDH5A1 SSB MRPS18B NAT2 ANXA1 ARHGAP18 MGST3 PGM1 SYNE1 ACOT13 TPPP3 ARF6 PRKDC HACL2 AK4 GBE1 PON3 L2HGDH AUP1 PYCR2 COXFA4 MRPL44 MUC5AC GAMT EARS2 PCBD1 BAG1 TOMM6 AKR1C1 TPR ATPAF2 AKR1C3 VCPIP1 UTS2 GSTM3 HSPD1 CA12 XPO5 TKFC CAB39 MRPL50 CERS2 NPEPL1 HMBS RTN4RL2 APOO SERPINB1 CPD RPL10A SNRPD1 HTRA2 MCU ABHD11 HCCS APEH NCLN UBE2S HSPA4L ATP5MK UBE2A CPNE8 SLC27A2 LETM1 MRPL43 MTUS1 FDXR SEC23B HDHD5 NAA15 TSLIG3B POLA2 GPD2 ILF3 CLUH ALDH3A2 CPS1 LHPP C12orf57 ALG5 SNAP25 DCBLD2 AKR1D1 TFRC TACO1 EPHX1 AGFG1 ALDH2 IDH2 FLOT2 CLPX SQSTM1 COPS3 STAU1 TOMM70 MUC5B TECR HGD COPS4 ABCC1 GPI AKR1C2 SLC67A1 PDHA1 GOT1 CYB5B ALDH9A1 ZNF787 IRF2BP2 SLC12A4 HPGD PIR DPY30 MFF MRPS10 FKBP4 ECH1 PGD ASPH CFAP20 TNS3 RIDA SLC3A2 CTNNA2 S100A8 NHERF1 CYB5A EXOSC3 ATP6V1H ISCU CD99L2 PSPH CTSS JAGN1 SLC25A11 RAB27B BCAT2 FDFT1 ATE1 PFKL FAM120A PTGR1 GPHN CAST SF3A3 COMMD6 ALDH3A1 EML4 COQ9 RHEB OAT RRM1 GLRX HEXA ZMPSTE24 UBE2G2 TRIM23 PRPF19 SPTB BCL2L1 BOD1L1 ITGB5 EPB41L2 RAB3D DCXR MYOF TRAP1 CBR1 FAM3C TPD52L1 PLA2G4A LSS NQO1 GATD3 ABCC3 LYPLAL1 COMMD8 NT5C2 STAT1 EHBP1 PLSCR1 NT5C SACM1L GNAI1 NCBP1 EPB41L1 EFHD2

Column: Table_2.XLSX-cytoplasmic_fraction-Unnamed_15
Genes (202): PDCD2L GTF2E1 RPL19 KTN1 PTGES3 RPL5 SNAP25 RPIA CAVIN1 CYB5B ATP2B1 RPL24 SUPT5H UPF1 STK24 SRP72 RPS6 CAV1 ATM MRPL15 RPL13 KGD4 HSP90AB1 AP3B1 RANGAP1 NAA25 ZNRD2 HNRNPU RPL10 RPL6 ERMP1 FLOT1 ATXN2L RPL18 PPM1G SUMO1 RPL22 PYCR1 CANX NUFIP2 RPL7A HSP90AA1 NCEH1 TOMM20 RPL27 RPS24 RPL14 TMX1 SLC16A1 ABCF1 EMC1 PSMC1 NUCLEOLIN RPL35 ZNF579 ANP32A CORO1C HMGB2 PDAP1 RPS23 MESD RPL21 HMGB3 NAE1 FERMT1 ITGB4 PPP1R12A RPS15 TMEM33 MCM3 TMEM43 FAU PDCL3 RPL32 RPL31 DHCR7 RPS25 SLC39A10 EPHA2 RPL17 APP RANBP3 NPM1 FDPS RPL4 ZPR1 LDLR CLINT1 RPS13 S100A9 RPS18 SGPP1 CSTF2 AMIGO2 GNE RPS11 SLC16A3 ARPC5L STRN4 C8orf33 TMEM14C HEXIM1 TSLIG3A CD55 ANP32E EIF5 NMT1 PTMS KLC2 YBX3 ASNS ITGA2 CERS2 MAP1B ASAP2 CDH1 RPS8 TMEM263 EIF3J RPS17 RPL8 RPL36 PTMA LBR MTHFD2 RPL38 MTCH2 LRRFIP1 SERPINE2 LRRC59 C19orf33 DNAJB11 RPL3 NAP1L4 CAND1 UFM1 YARS1 PCBD1 RPL23A FAM162A RRBP1 TTC1 NPM3 MYO18A NACA MAP2K2 GOLGB1 REXO2 SSB CALB2 CXCL5 LUC7L3 RPL27A TRIR BTBD16 RPL10A CALR LARP4 BLM EML1 RPL34 TM9SF4 PTPRA SNRPD1 EIF3D RAD50 RPS3A YIPF5 CPSF7 SUB1 ATP5MF ANP32B ITGA6 UBE2S EXOC5 RPL23 SH3GLB2 SRP14 RPL7 HUWE1 RPL13A CEP290 EWSR1 KIF18B POF1B EIF5B RPL28 RPL18A DPP9 RPS9 YKT6 RPL37A MT-ATP6 STT3B PYCR2 MYADM RPL35A FHOD1 COPS2 EPHB2 RPS4X NAP1L1

Column: Table_2.XLSX-cytoplasmic_fraction-Unnamed_21
Genes (149): HNRNPL IRF3 LSM7 COMMD6 SAMHD1 ABCC3 PLXNB2 PNMA2 TSLIG3B NUDT21 OAT NR2C2AP ARRB1 PTPRF HNRNPH3 AMPD2 NONO NUP43 GAMT APOO MCM5 NDRG1 GSKIP EHD2 SCP2 IGF2BP3 HNRNPA3 ERAP1 P4HA2 COMMD2 CD99L2 PSME1 EIF2B3 COPS4 HGD SUCLG2 SEC14L2 SELENBP1 NPEPL1 UBAP2 TIA1 PREP MARCKSL1 VPS37A ILF2 CES1 CTSZ UROD CD99 HSPB1 MYO15B UBE2G2 GSDME ANXA4 HNRNPK NSFL1C HEPH VIM LYPLAL1 HNRNPM TRIM28 ACAA2 PRCP ENAH PAPSS2 DIS3 LHPP SQSTM1 SPINT2 USP10 ACOT2 MYH10 HOOK3 HEXA STAM2 CA12 RAB5B STAT1 DHX9 XTBD1 TOM1 AK4 SF3A3 SYNE2 DPM3 POLR1C PTGR1 SSH3 MCM6 UBE2K OSGEP FHL2 PPOX PLOD2 CNBP SMAD3 PARVA PGM2L1 TTN UTS2 CPT1A YAP1 PRPF31 LMCD1 DAG1 CHD3 TP53I3 EGFR ZW10 FN1 HDDC3 FAIM AK3 XPNPEP3 SPECC1 PUF60 ANXA13 DUSP3 RAD23A TOR1A SPTB EBF2 CTSS ARSL PUDP RBPMS PPIH CYP24A1 CTBP1 SLC12A4 LAMC1 CETN2 OCIAD2 OSBPL9 PDCD4 ELAVL1 LAMTOR5 CD109 AGPS USF1 ASB9 NCOR2 HMOX1 DDAH2 SH2D4A CAMK2D NIBAN2 NAT2 KHDRBS1

Column: Table_2.XLSX-cytoplasmic_fraction-Unnamed_27
Genes (419): ZYX MYL6 STX7 CLIC4 ZFHX3 GOPC PLOD3 PDE4D TAF15 PPM1G RPL3 PDCL3 VMP1 MAP1B RPS4X AKAP12 SGTA PTPRA RPL7 PXN DYNC2H1 GNPDA1 PUS7 BUB3 ITGB6 CCT4 PLEC TJP1 ITGA2 AMIGO2 NAGK SEC14L2 NRBP1 STRA6 BZW1 RPL18 LSM5 RRBP1 DPP9 ATXN2L HSPA5 HERC4 GLS ABTB3 EIF4E PTGES3 MYADM PTK2 NUP93 CCDC80 TP53I3 PAFAH1B1 EML1 EPB41L2 MPRIP SAAL1 CAP1 GRB10 RPS9 HM13 UACA DDX27 HSPH1 IGFBP7 PBDC1 RUFY1 SEPTIN6 FABP5 GALNT2 ANPEP SRP72 LDLR TM9SF4 CNOT12 SPTBN1 FSCN1 ERO1A S100A16 KPNA2 GTF2E1 TPD52 PNO1 CKAP5 BPGM S100A13 NDUFA12 PLOD1 ITGA6 TBC1D15 DNAJB11 TUBB3 ABCF1 MAP2K1 DCTN4 NTMT1 MRTFB RPLP2 TGFBI CMIP UQCRQ PRSS23 RARS1 ARPC4 ZPR1 CIRBP SPCS2 RPL13A REXO2 RPL24 SMC1A RAP1GDS1 SLC35F2 RAB3GAP1 NPC2 NUCLEOLIN SSR4 CNOT1 FADS2 MSN APP RPL8 G3BP2 RPL27A CALR MTHFD2 TMED3 UCK2 SEC61G LSM12 MAPRE3 PVR TNFRSF10B NAP1L4 B4GALT5 INPP4B NRP2 ASAP2 NOSIP TSLIG3A CD59 CANX RTN1 EIF2S1 PSMD2 RBP1 DPYSL3 LGALS1 ENO3 ACOX3 TIMP2 OSTF1 NIT2 VPS28 CCT6B EFTUD2 IGFBP4 S100A3 MYH14 RPL31 KIF18B PDLIM7 HSF1 C19orf33 ITGB4 FERMT2 FLNB TAX1BP3 YKT6 CORO1C AFF4 OCIAD2 SUN1 EIF4EBP1 TGOLN2 XPOT ACTN1 VIM SBDS SPTAN1 RECQL COL4A2 RPL23 RPL10 SDC1 FLNA UNC45A BANF1 WARS1 BTF3L4 UFD1 TWF2 EWSR1 NFKB1 BLOC1S2 CST3 TPT1 BACC1 KPNA1 ERP44 DCTN3 LUC7L3 SDF4 YWHAG ASNS YIPF5 DBN1 EIF4G1 COPS7B ILK AP2M1 LGMN DDX6 SH3KBP1 PUS1 NUP133 TRMT112 SLC7A1 PRNP IPO7 TBCB LRRC59 EEF1A2 RTN4 RPS23 RCC1 RPS13 PAWR P4HA2 CNNM4 PLOD2 TIGAR BTBD16 PNMA1 PLIN3 UPF1 FHOD1 USP11 PRAF2 IGBP1 PPIB PSMB5 EEA1 P4HA1 SEPTIN10 GPD1L EIF2A PEF1 RDH13 CSDE1 PYGL HSPB1 RPL35 S100A10 PPP1R14B BAIAP2L1 TARS1 LAMC2 HSP90B1 UBFD1 DAGLB JPT1 B4GALT1 NCBP2 VCAN CNN2 PPP3CA UBE2Z RPL28 FKBP10 QNG1 ARPC3 ARFGAP1 EIF3J TIMP1 FOXP1 PLPP2 RPL23A BLM STK24 USP14 RPS11 MANF NUFIP2 RSU1 SLC10A3 TAGLN DNAJB1 GNPNAT1 LMAN1 SLC4A7 SFXN3 EPHA2 CTSL RPL15 RPL36 HDAC2 CDK6 CUTA GFPT2 RPL21 EEF1D NUP43 KPNA4 EHD4 ATM TMX1 YWHAZ NSUN2 PDCD6IP PLEKHS1 LACC1 ITGA3 HMGA2 DTD1 RELL1 EMC1 MYH9 PEA15 UBA6 ADA ITGAV SERPINE2 ACTB CALB2 AFAP1L2 BAG3 SEPTIN11 FN1 SYNE1 TWF1 SUPT5H HSPA14 DYNC1LI2 CDH2 VAPA DDX5 SH3BGRL3 ARFIP2 PALLD MKI67 PFKP PACSIN2 DCTN5 PPP1R12A SSR1 RPS6 NEK7 EBNA1BP2 ANP32B SAMD4B ANP32A ACSL4 TGM2 MYDGF RPL38 TMEM263 PHGDH HSBP1 LSM14A PGM2L1 PNP ADRM1 RPL7A TUBA4A CEP170 CTPS1 EPHB2 ACTR1B S100A6 RPL27 TOM1 PTPRF RPS2 CNN3 CEP164 TMEM38B RPL35A WDR77 PREP CD44 RPL18A CSRP1 ANGPTL4 MAP4K4 TCP11L1 PTMS EHD1 ABR CCDC124 PPIH HNRNPU CD151 YARS1 TAGLN2 NT5E LAMC1 MTPN ITGB1 OCIAD1 GSTO1 PLEK2 PODXL SEMA3C SEPTIN7 DDX42 VCL LMCD1 RPL32 PARN DDI2 SERPINE1 ERMP1 BZW2 EIF5 EIF2B1 YTHDF2 ARHGEF18 FERMT1 JAG1

Column: Table_2.XLSX-cytoplasmic_fraction-Unnamed_33
Genes (520): GCN1 S100A7 CCAR2 CEACAM6 DCXR SCOC ALDH2 AIFM2 GOLGA1 GPI ETFB ALDH7A1 DAG1 ACADSB MRI1 GNAI1 GPHN PSMB7 CYP4F11 RAB21 RAB1B SCP2 COMMD2 MCM4 RTN4RL2 COPS9 MRPS9 CERS2 OAT STXBP2 RCCD1 SNAP25 SPTB ACAA1 SLC1A5 PAFAH1B3 BOD1L1 EXOC4 RHEB COPS6 SHC1 LASP1 FAM120A GSKIP CTSD NDUFB1 TPMT NCLN RPAP3 HNRNPA3 KNTC1 ILF2 TOMM6 DSG2 RBBP9 NT5C2 BASP1 POLDIP2 XPNPEP1 GMDS PTRHD1 MAVS ALDH4A1 REEP6 DPY30 NOL3 GNE HADH IRGQ NPTN GEMIN5 AARS1 UBXN1 EHBP1 MCM6 ISOC2 FDXR SLK PREPL OSBPL9 ALDH3A2 GCSH EGLN1 UBR4 PPA2 PLA2G4A HSPA2 ELAVL1 MCM5 DAP3 COQ9 RRM1 ARL1 MTUS1 LPP ILF3 MRPL44 CTSC EFHD2 ALDH3A1 CPD ROCK2 CBR1 UGDH OSGEP TPR MIPEP SSH3 BCL2L1 MINPP1 DDRGK1 EHD2 TK1 MID1 ABCC3 SERPINB1 PON3 STAMBP TRIP6 NPEPPS PTGR1 LRSAM1 CHD3 HEXB TUFM CTBP1 MEMO1 MARCKS CD9 ALDH5A1 TOMM70 TST SRC ACOT13 CPS1 SAMHD1 FLOT2 USP9X LHPP ATP5PB MAP2K3 SPC24 TIMM13 KHDRBS1 EZR GOT1 SMAD2 BLVRB EML4 NAT2 LRBA IREB2 LSM7 ALDH9A1 CXCL5 ACAT2 CYB5B HTATIP2 CTSS NHLRC2 MRPL50 CD109 TOR1AIP2 RAB27B TXN RHOT2 MFF NAPA MDH1 STAT1 ANXA11 COMMD6 APEH IARS2 PDLIM5 ALDH1B1 ATP2B1 FN3KRP FH CAMK2D CZIB IGF2BP3 S100A8 ALDH3B1 CD99L2 LAMTOR5 SEPHS1 NHERF1 SYNE2 AKR1D1 HSPD1 RNF213 PYCARD NDRG3 TMEM205 ACOT1 AACS MUC5B TRIM25 PPOX PDCD6 ALCAM ITGB5 POR HNRNPL BIRC6 PRMT5 DNAJC2 MCCC2 DNAJC12 MCM7 HPGD COPS7A RBM8A TMEM41A CHMP5 GSR MYO15B BAG1 NIPSNAP1 SCRN1 RBPMS RTF2 TOM1L1 PGPEP1 GCLM TOR1A ARRB1 JUP MGLL AKR1C2 MCM2 SHMT1 DPP7 GLDC NT5C GSTK1 S100P HSPA4L AK4 CBR3 GCLC TKFC ARF6 MUC5AC PIGK AKR1C1 AGFG1 BAG2 CYCS CYP24A1 TXNRD1 ARHGAP17 EMC2 PTBP1 ZMPSTE24 TECR LDHB GATD3 ENO2 FAIM HDDC3 LACTB2 TRIM16 LGALS3BP GALM WASHC4 MGST3 NQO1 CNTN1 DCBLD2 CPNE8 ATE1 GLG1 ATP6V1H BET1 GAMT PPME1 UBE2G2 DSP ATP5F1C PDLIM1 ATP5MK SARS2 HEXA DPYSL2 GSTP1 AARSD1 VPS13C ECI1 GNAQ PLS1 RAB3D OPTN TMED9 CAT SCPEP1 COG3 ME1 LETM1 MYO1B OXSR1 ABCF3 C12orf57 G6PD COX6B1 FAH DIAPH1 NDRG1 SACM1L DHFR ARSL POF1B HTRA2 DECR1 ACOT2 HIBADH HSD17B11 L2HGDH FADD EGFR GPD2 CEP290 COMMD4 SNX5 AP2S1 TPPP3 HNRNPA2B1 CNP YAP1 ARF5 SUCLG1 PRDX6 DLAT OGDH TRAP1 PSME2 ATPAF2 CYB5A ALG1 NAXE ESYT1 SMAD3 VPS37A PARVA CYB5R3 AKR1C3 DDAH2 HDHD5 MRPL43 DIDO1 GAA CSNK2A2 PUDP SLC3A2 RAB10 SFN AKR1B10 TMX2 CRYZ ASPH RHOG CAST IL18 XPNPEP3 DBI DYNLT1 XRCC5 ECH1 SLC27A2 CTSA SF3A3 CDC42 BKGD CASP7 PEX19 CPT1A PGD ZWILCH LSS GBE1 CHMP3 COPS5 CARHSP1 CCDC51 COPS4 SNX2 MRPS18B NUDT2 CALU EIF2B3 BCAT2 TKT PFKL SLC12A2 EPS8L2 POLA2 RAD23A ABHD14B ARHGAP18 TACO1 PRCP CPLX2 TMEM106B SHTN1 CLUH PTGES2 BCKDHB MRPL28 ASPSCR1 CTNND1 ABCC1 TRMT6 GSTM3 MCU FASN COX11 PON2 FLAD1 SIN3A ACAA2 DPM1 TRIR TPD52L1 RPS6KA3 ANXA4 NUP62 RIDA STOM PIR NONO ANXA3 SLC67A1 TRIM23 FAM107B DLD HEPH ASMTL PRDX3 HACL2 AUP1 PDHB STXBP3 TACC1 DHCR24 GBA1 AGR2 LIG1 LANCL1 ATXN10 THOP1 STT3B SQOR CADM1 CNBP DHX9 ANXA1 PAICS XTBD1 PDHX EPHX1 CD99 EPB41L1 ALDH16A1 IDH2 TBCD HNRNPDL RNPEP ACADVL SEC23A ANXA13 POLR1C NDUFAB1 HGD ADD1 PAPSS2 IPO9 CA12 PLXNB2 SUCLG2 MOV10 PLSCR1 SELENBP1 TNS3 SLC25A11 ETFA MPST TRMT61A PRKAA1 TSLIG3B ALDH18A1 TIMM50 RAB5B LGALS3 AP2A2 CLPX IFI35 DNPEP HMGCS1 FDFT1 JAGN1 S100A9 TBL1XR1 MYOF SOD1 CPT2 GPC1 CYP2S1 CRIP1 ASB9 GRB2 PDCD4 USP5 PCYT2 SF3B1 IFT27 GLRX DDB1 PNMA2 NUBP1

Column: Table_2.XLSX-nuclear_fraction-Unnamed_3
Genes (573): PPP1R18 NSUN2 RPL31 PUM2 SCAF1 CALR VCL NEBL TXLNA GOLGB1 SURF6 HSPA5 ARPC2 MTDH GEMIN2 DYNC1LI1 AKAP17A MEPCE PPP1R9B CNN3 VCAN PHRF1 FMR1 PTGES3 CDK12 CCAR2 RBBP4 TOR1AIP1 VDAC1 COL4A2 EIF3G LAMC2 MTHFD1L EIF4A1 RPS8 ACSL3 RSF1 CCT2 SF3B4 PGLS PDIA3 TSLIG2 AFAP1L2 POLR2A CPSF7 ZYX CTTN PSMA3 SON TPM2 ACOT9 RPL11 HARS1 CRIP2 SLC4A1AP CACNA2D1 CLTA LASP1 YTHDF2 DDX1 CASP7 GPATCH8 PDIA6 TRMT6 AIMP1 NCBP3 YWHAB TAF5 ZNF346 NONO IRF2BPL TUBB3 PPP1R8 SSB TRIM33 SERPINE2 HMGN4 NCBP2 DLG5 ACTR1B ATP6V1A CAPRIN1 SYNCRIP NOL12 UTP25 SUPT6H STAU2 BAIAP2L1 SFSWAP LUC7L ARL6IP4 LRCH1 UTP23 YTHDF1 GID8 ZNF207 MAPK1 CCT7 CSTF2T GOLM2 ACTN1 YLPM1 ILK PFDN2 ACTR1A C19orf47 LSM12 CAAP1 CTBP2 NDUFV2 GPC6 MANF ZMYND8 BACC1 SEMA3C MDH1 CDK1 RBMS2 GRWD1 EXOSC5 EED PUF60 PEX14 LAMC1 POLR2D RPL23A NSMCE4A HTATSF1 PAFAH1B1 SART3 MAFK ARPC1B TUBB4B MED8 ERC1 C12orf43 POLR1G SHKBP1 ATXN2 RRBP1 GORASP2 RPS19BP1 NDUFS3 CAPZA1 CPS1 SRSF1 COL22A1 TGM2 TWF2 TPM1 HNRNPAB EDC4 ITPRID2 FOSL1 RPLP2 MED4 MTHFD2 POP4 PRR14L SUPT5H TSLIG3A KPNA6 IGF2BP1 HNRNPH3 SP3 IKBIP VDAC2 DYNC1I2 GATAD2B HNRNPDL CSRP1 LARP4B WDR1 JUN STK24 CCT4 RPS3A YWHAE MAP1B LAMB1 LARP4 SERPINE1 PSMA4 MBD3 SRP54 CCAR1 RPS21 NDUFS1 GIGYF2 SPAG9 TRIM28 EIF3H MORF4L2 DPYSL2 CD59 TJP1 CETN2 SRPK1 RBM45 HDAC2 IWS1 PABPC4 MTCL1 CPSF2 OCIAD2 TAF10 DDX6 SLU7 NFYA SYNE1 HNRNPU NUDT5 LRRFIP1 EIF4G1 PLOD3 EIF4E EWSR1 STRAP EIF3F ERC2 CDH2 ADRM1 TAGLN2 PDIA4 ALKBH5 ACTL6A TBC1D15 POLR2C RBM10 SCML1 BRMS1 DDX3X NSFL1C BCAP31 SND1 DDX27 DPF2 CAPZA2 MRPL12 LLPH ATP6V1D CTBP1 USP10 NOSIP DARS1 LSM14A GOLGA2 CSTF2 CD2BP2 LUC7L2 YBX1 FAM120A MPRIP PSMD4 FSCN1 YTHDF3 ITGB1 PUS1 SPATS2L COPA PLAU STAU1 PWP1 G3BP1 ATXN2L SH3KBP1 EIF3J CHLSN CORO2B CBX1 SNAP23 MYDGF CALD1 DDB1 CKAP4 CPSF6 PRNP FHL2 PPP4R3A VASP IQGAP1 METAP1 PDLIM7 FIP1L1 CFL1 SMAD2 ILKAP NOP53 HNF4A RAI14 SART1 HSP90B1 RPL27A GNB1 SMC1A PSMA5 PALLD RPS7 AP2B1 ATP6V1B2 TSSC4 FUBP3 TUBA1C CAPZB RPAP3 SCAF11 NPLOC4 PACSIN2 PYM1 ARCN1 SNRPC ACTR2 LAMTOR1 HSP90AA1 GPS1 ZBTB7A SRP72 MACROH2A2 CNOT12 PABPN1 GTF3C6 SMN1 CREB1 ADD3 ADD1 ZFHX3 LRPPRC DLST FOSL2 PDLIM1 IGF2BP3 WDR55 HDLBP MAP4 DSG2 NPM1 CCT5 EML1 ARPC3 EIF3B GPKOW HSPB1 AIMP2 PDIA5 THOC1 LSM2 FXR1 SMARCE1 PFKP TPR EPB41L2 RCC2 COL5A1 USF2 GTF2E1 PALM2AKAP2 ABI1 FGD4 ACTN4 RPL3 DNAJB11 UTP14A PSME3 CCDC80 NDUFA8 EIF3M PAWR RFLNB MSH2 BCL7B FARSA P4HB CNN2 ZC3H15 CCT6A CCN2 UBAP2 CELF1 PRSS23 STIP1 SEC61G HNRNPM URI1 LUC7L3 MSI2 ZCCHC8 JUNB EIF3K SAP30BP RBMX2 CNOT7 NELFE FLNA LARP7 TPM4 DCTN1 VIM P4HA2 SRC TP53BP1 DDX5 UBA2 RPL9 EXOC1 SETD3 SNIP1 DCTN3 HSPA4 POLR2E EEF1B2 RPS3 CLTB SEC23IP PLS3 KTN1 GATAD2A ARMH3 RANGAP1 TUBB FXR2 EPRS1 LAMA5 SPATS2 MAP7D1 CWC15 CEP170 ASH2L RUVBL2 NDUFA5 NT5E COPG2 EIF6 FN1 PINX1 TCP1 PSMC5 YWHAZ IGFBP7 TPT1 EEF1D HSP90AB1 NUCLEOLIN CBX3 EIF3I GNL3L RTF1 RBX1 ZRANB2 LMNB2 ENAH SMTN LUZP1 CHD3 SF3B2 GPATCH4 RPL29 RSL24D1 CCT8 ECPAS DBNL G3BP2 SMC3 PPP1R12A NHS SCFD1 AK2 DCTN2 KPNA1 RPS12 MTMR10 NFYC HSPH1 EXOC3 COLGALT1 PPHLN1 EML3 RNF213 WTAP MED25 POLR2J LACTB EIF2S1 CHRAC1 CCDC93 PACSIN3 RBBP7 MYO5A GNAI2 POLE3 MAD1L1 DDX10 PCM1 C1orf35 TBL1XR1 RBMX YBX3 PIH1D1 FASN ZC3H8 TUBA4A KIF20B TNS1 TCERG1 TRIM27 FLNB BRD8 OXA1L RABL3 SRRT RSRC1 VCP CRAT COPE HEXIM1 YWHAG RIOX1 RPSA CSE1L DBN1 ARPC5 ACTG1 MNAT1 GPATCH1 RBMXL1 EEF1E1 RNF20 GBE1 PRP4K BBX NDUFS8 SPEN HNRNPH1 NACA NUFIP2 PDLIM5 TCOF1 MTA3 ACTB DNM1L SF3A1 SFPQ KARS1 USP7 BLM DCTN5 RAD21 GOLIM4 NAF1 UPF1 NUMBL CMSS1 FUBP1 PRDX1 ATP5F1B KMT2A ATP6V1E1 ALDH18A1 NDUFV1 ACTR3 NCOR2 PSMC4 WDR12 CD55 VAPB PRKAR2A PNPT1 MTHFD1 HSPA8 HOOK3 SRP68 HNRNPR TOE1 TGFBI

Column: Table_2.XLSX-nuclear_fraction-Unnamed_9
Genes (674): ACTBL2 MUC5B MUC13 DHX9 IMP4 ATAD2 ERMP1 FDXR TBL3 EIF3E RBM34 XRCC1 EIF5B VIRMA SUPT3H ABCC2 SEC61A1 CEBPZ HACD3 CCDC137 SRFBP1 TRMT112 NOP2 SRBD1 STEEP1 SGPL1 HMGA1 ANAPC1 ANAPC16 PSMD9 H3C15 LAS1L RPS27 MED10 NUP160 RPL24 BAZ1A RPRD1B XRN2 SUB1 RPL37A ANP32A RPL35 MMGT1 ATP13A1 H1-4 SF3B1 MAGT1 RSL1D1 NOP14 ELMO2 ILF2 DYNLL2 BPTF WDR3 PSMD8 HSPA9 DNAJC2 RPL13A MACROH2A1 DIMT1 RPL15 ALDH1A1 TFIP11 KDM2A NPEPL1 CAV2 AATF SMG8 RARS1 RPLP1 MACO1 S100A9 NUP93 LMO7 NFIC DEK MAT2A SEC61B SUN2 NHP2 DHX36 CUX1 SNRPA NUMB DDOST RPL28 RPS13 MAZ SRSF10 DDX18 RPL7A EMC3 NUP210 PARN H1-3 AP2A2 KIF2A FAR1 H2AC21 SNRPD1 DYNLL1 DCD KPNA3 SLC25A11 TRIR AGR2 PDS5B PLS1 H4C1 RACGAP1 NAP1L1 KIDINS220 KPNA4 GRAMD1C LSM6 PSMD1 HMGN1 AKAP8 PRPF3 RTN4RL2 TMEM43 RPF2 SUPT16H RPL18A SRP14 H1-0 MYO15B CNOT1 RPL10A BRIX1 TM9SF1 CFAP20 DNM1 CASP14 MYADM SUGP2 PUM3 TRRAP PARP1 MYO18A PICALM HSD17B11 AP2S1 COIL FBL MYH10 RRP12 RTN1 MTUS1 NELFB PRC1 TADA1 LMNA SLC12A2 CKMT1A RPL38 GTF2I H1-5 SNRPA1 PFN1 SEPTIN7 GALNT2 KIF22 CORO1C RPL17 RAE1 UTP20 SEPTIN8 ALDOC RPL23 SYMPK S100A7 IARS1 MAP7 DDRGK1 RCC1 PLCD3 NOP9 EML4 TALDO1 SSR3 CLASP1 PHF3 STT3A CS MKI67 AKR1D1 DRG1 XPC HDGFL3 PDZD11 ANP32B ZNF384 AGK SERPINB4 BRD3 CPSF1 EMC4 TMPO RPL35A MCM4 THOC5 FEN1 MYOF UACA MCM5 ZC3H11A SYNPO DNAJC10 BASP1 TFAM THOC6 SLC39A10 RPN1 NDUFS4 SLC25A6 DDX21 NOP56 TMED10 AHNAK2 SLC27A2 CAVIN1 ELOA MCM2 CDC40 HKDC1 CAV1 EXOSC1 POP1 SF3B3 NOL11 GTF3C4 MTX2 NUP85 LDHB LEMD2 SMARCA5 SVIL RPS11 ENO1 PLGRKT SQOR RPF1 ZNF512 ATP6V0D1 PPAN ALDH3A2 CHD1 RPS23 SUPT4H1 RPS16 CKAP5 LSM4 SLC25A1 RPL22L1 BRD4 DPY19L1 AKR1B10 GTF2F1 RER1 AKR1C3 VCPIP1 EEF1A2 NUP37 NOP10 NOL9 RPP40 NOL6 TOP2A TRIP12 EPS8 STOM MPHOSPH8 POP7 TRMT1L ENY2 FGF2 DIS3 AAR2 GTF3C2 ECT2 S100A10 URB1 LGALS1 EPG5 RPS4Y1 ZNF592 SNRNP200 SAP130 S100A8 JUP ALDH3A1 ZC3H13 AFAP1 MICU2 YME1L1 MND1 MGST1 ESF1 MID1 VDAC3 COPB1 COQ6 TERF2 FLII NBN TEX10 KRT18 CHP1 NOC2L SAMM50 MGST3 PES1 HSPD1 NQO1 DDX54 CUL4B RIF1 KPNB1 OAS3 ZFPL1 NOP58 RPS27L ABCD3 RAB1B GLE1 RPL27 PNISR SPCS2 GRN EZR BMS1 DYNC1H1 LGALS7 SYNE2 TWF1 NCKAP1 SNRPE RPS20 PDAP1 CALML5 TM9SF3 PCNA INTS11 NAT10 MCM3 LYAR DHX30 CCDC124 LENG8 RFC3 SEH1L DDX47 CDC16 MYBBP1A MECP2 SMARCA2 GAR1 PSIP1 TPI1 EXOC5 CD109 CSTF3 SFN NUSAP1 NOM1 CDC5L TMEM205 SF3B6 HSPE1 SNU13 BCCIP TRMT61A RFC1 UTP15 PHF5A KIN ASPH EBF2 DDX50 EIF2B5 SNRPF ZNF638 MYO1C SIN3A WDR46 PELP1 DNMT1 UFL1 NSD3 CEBPB AFG3L2 PPIA NUP155 ORC3 RPL8 PKM PAK4 LDHA BANF1 KDM1A SNW1 RPA3 DDX31 CLDN2 GPRC5A EXD2 CEACAM6 DMAP1 ERLIN1 CSNK2A2 TBL2 MYO1E MBOAT7 RCN1 TOP2B UTP11 CAMK2D THOC2 SLC3A2 DNAJA3 TECR FCF1 DSP RSRC2 ALDH3B1 NUDT21 FAU EBP PSMD6 AQR LGALS3BP SMARCA1 SMC4 S100A11 DOCK5 RPL34 EXOSC10 LLGL2 ANXA1 RRP1 COPS3 GPC1 NOL8 NOC4L MVP ATP2A2 HS1BP3 SLC4A2 GLB1 UHRF2 AKR1C2 UTP6 USP39 LMNB1 RRP9 STIM1 NUP205 SRSF7 ABTB3 NUP98 CTSD POLR1E BYSL AKR1C1 TXN PDCD11 CBLL1 LRRC59 PRPF8 CNOT3 INF2 CBX8 ESYT2 PBRM1 MYEF2 STRN3 UCHL1 HEATR1 SLC25A13 USP14 GTF3C5 PSMD7 MCTS1 CHTOP SSRP1 ABLIM1 EMC1 RPA1 CTNNA2 POLR2H WDR75 MPG UBTF HP1BP3 LSM3 ZMAT2 RIOX2 ABCC1 CDC23 USP3 EIF2AK2 CD2AP IMP3 PAXBP1 MISP RPS15A PDS5A CYFIP1 ATP6V0C LBR DDX56 ABCF2 FLOT2 PPP2CB MDN1 DDX51 GPI RBM3 NOL7 RRP7A H1-2 TRAM1 TXNL4A PECR COPZ1 HNF1B GNAI1 POLR1B SPTAN1 MYLK URB2 MICU1 TMEM214 MUC5AC DHX37 KAT7 SOAT1 NKRF NIPBL UTP4 STT3B RBM28 PRKDC TRIM25 NUP58 NOC3L WDR82 INTS4 LMAN2 NSMCE3 CFL2 DAPK1 ATP6V1H PPWD1 VRK2 RCL1 OSTC CTPS2 SEC11A GLYR1 VRK1 SCEL VEZF1 CLIC1 NCBP1 ERCC3 DDX49 PGD BAZ1B GTF3C3 CRNKL1 NRF1 CENPV CDC27 SLC25A3 HDGF XAB2 ATRX PNO1 LRRC47 SLC25A5 DDX24 HMGB3 NUP107 ITPR3 RPS9 PSMB4 PGK1 RPL21 AHCTF1 BRI3BP LSM8 HELLS RPL13 RPL14 TKT STAG2 EIF3L CAVIN2 TCEA1 WDR36 RPL18 PSMD3 APEX1 CHD4 SRPK2 MIX23 HMGB2 FLOT1 G6PD SRSF3 GLCE MGST2 RBM19 NVL NUP188 SRRM2 CNTN1 HMG20A GEMIN5 OSBPL8 ANXA4 VAPA INTS3 TPX2 GSTP1 SRP9 RMP64 CTNNBL1 SDCBP MCU CEP290 PNKP RPL10 RPL30 GTPBP4 H1-10 GAPDH GLG1 U2SURP DYNC2H1 IK RPL7L1 CAP1 MORF4L1 ABCF1 SSU72 EHD2 HSPA2 SAP18 UTP18 PIGK ATM RRP8 AP2A1 KIF5B RANBP2 SURF4 EPB41L1 TIAL1 CAST DDX52 WDR18 ITGA6 MNT PWP2 CDH1 MED12 YWHAH GTF3C1 SRPRA GCN1

Column: Table_2.XLSX-nuclear_fraction-Unnamed_15
Genes (421): CTBP1 LRPPRC SLC4A1AP HSD17B10 RTF1 SMC2 C12orf43 NSMCE4A SMC1A LAMTOR1 PSMA3 ERC2 MT-CO2 PCF11 USF2 COLGALT1 CNOT10 MANF CD44 ILK PYCR2 PSMD13 LUC7L ECPAS AKAP17A FAM120A FXR2 CEACAM6 KPNA1 PSME3 PGAM5 RBM45 NUMA1 LSM12 NUDT5 CSTF2 ATP5F1A EZR PSMA4 PHRF1 TUFM SMC3 SLC2A1 FUBP1 SLC3A2 MCM3AP EXOSC4 EPB41L2 LRCH1 POLR1A MAP1B PKP3 GBE1 CCT4 ETFA SND1 PHC2 PCBP1 NAF1 DYNC1LI1 CHCHD3 ZFHX3 SCAF1 BCAP31 YWHAB EIF2S1 ERLIN2 BAIAP2L1 MUC13 NFYC UACA CTBP2 LARP7 MED20 PSMD11 LDHB GNAS IKBIP EPS8 BRMS1 PRKAR2A SMN1 SON KPNA3 EPRS1 TPT1 HDAC2 NELFE RBBP6 PPIB ATP6V1A GNAI1 GNAI2 MSN PGLS AIMP2 TRMT6 PHB1 DNM1 HEXIM1 LAMA5 PINX1 ANAPC7 PDIA4 SETD3 POLR1C UPF1 DNAJC8 RSF1 UTP14A G6PD LSM14A CMAS EXOSC9 GPS1 RPL11 LUC7L2 LMNB2 RBBP4 OXA1L JUNB MEPCE DDX27 RPL29 PSMA5 RFC5 GOLIM4 CDK12 PRR14L NUMBL DDX55 CALR NPEPL1 VIM RPAP3 DLST NUCLEOLIN RBMX2 CKAP4 RO60 PRP4K EDC4 COPG2 HSP90AB1 VAPB NT5E TADA1 TCOF1 H3-3A KARS1 PUM2 EIF3K DDX6 RTN4RL2 UTP25 RAI14 RRBP1 GTF2F2 YARS1 FGD4 SPCS3 CCAR2 CDKN2AIP EIF6 MDH2 NSUN2 NHS NHERF2 PNPT1 DLG5 ATP6V0A1 P4HB STRAP LAMC1 MRPS30 MTHFD1L PEX14 MED17 SP3 PPP2R1A CCDC93 BSG KPNA4 RPS8 YTHDF3 RFC2 LMNA GPATCH4 TBL1XR1 NOL10 FASN PSMC1 CD59 MDH1 EPHX1 MTDH RPA2 DNM2 CPSF7 TAF5 GOLGA2 NOP53 LLGL2 SURF6 RAN GNL3L DDX17 RIOX1 NUP88 ITGB4 ASCC1 BAG2 ATP6V1D ARID1A GPATCH1 GATAD2A PSMA7 UCHL1 TERF2IP TOE1 HARS1 HSPA2 CPS1 MUC5B NDUFS8 SPEN TJP1 MTHFD1 RMDN3 SCEL DYNC1I2 EXOSC5 COL22A1 LIMCH1 TBC1D15 BRD8 DNM1L CASP7 EIF4A1 GOLGB1 HSPA4 INTS6 MAD1L1 ACTR1B SCML1 CS SRC HSPA5 SRP72 GLCE PTRH2 PABPN1 KPNA6 RPL31 ARL6IP4 TCP1 STUB1 LACTB SRP68 ACTG1 DDX46 PSMB6 RNF20 FUBP3 SPOUT1 TOMM40 PLOD3 ALDOA CDC73 DDX10 RBX1 BCL7B PPP4R3A EPHB2 CMSS1 PYCR1 PRNP TSPYL1 SIPA1L3 HSP90AA1 IMMT SKIC8 CCAR1 RCC2 CRAT DTD1 FKBP4 RBM33 LMO7 GOLM2 SART3 MAPK1 RBM10 EPHA2 PSMC5 PPP1R12A LUZP1 MELTF CLP1 CTNNB1 ARMH3 SEC62 NUFIP2 MTHFD2 WDR12 DSG2 MTMR10 SLU7 LRRFIP1 RANBP9 TXNL1 NCBP2 YTHDF2 SMCHD1 TP53BP1 ADRM1 PLCD3 LLPH CROCC ITPRID2 KIF20B GNB2 DDX42 UBAP2 HSP90B1 RANGAP1 RAB1B ACTR1A SRP54 EMD CCT8 RAB6A PCM1 KIF23 ACBD5 TOR1AIP1 HOOK3 AP3B1 EXOC1 MYOF PPP1R8 MYO15B ATP6V0D1 MNAT1 EIF3H STK24 ACSL3 HNRNPU ZC3H8 DCTN1 LAMC2 USP7 DARS1 RAD21 CCNT1 NSFL1C TRIOBP MYO5A RSL24D1 SMARCB1 ZNF609 PPIL4 JUND KMT2A PTGES3 TMEM258 COPA OCIAD1 NPLOC4 ITGB1 SEMA3C SRPK1 SHKBP1 ATXN2L TRIM27 EIF3J RAD50 HSPA8 NOL12 MYO18A MTCL1 CPSF6 FAM107B MCM6 YWHAG EIF4G1 MSH2 ZBTB7A SYNE1 GIGYF2 EXOSC6 CLIP2 MAGOHB GORASP2 CTR9 RUVBL2 RPS19BP1 ATP5F1B SQSTM1 API5 RFLNB POP4 RBMS2 CDK1 VPS41 GEMIN5 GEMIN2 KNOP1 PA2G4 NELFCD UTP23 PLS1 HMGN4 PSMD2 GNB1 CD55 BLM RBM47 TAF10 DNAJB11 HSPH1

Column: Table_2.XLSX-nuclear_fraction-Unnamed_21
Genes (434): EMC1 ZNF512 S100A7 BCAS2 VEZF1 NOP10 NQO1 TOP2A MBOAT7 AKR1C1 RPL23 LSM4 PHF3 FLNB SMAD2 PRPF3 GPC6 DHX37 H1-5 RPS4X UTP4 DYNLRB1 MED12 MCTS1 H1-10 RPS6 EPG5 RPL13A HEATR1 NHP2 CEBPZ HKDC1 ZNF592 PPAN RPL7L1 INF2 RPL13 WDR46 PDCD11 NUP62 RER1 S100A11 ARPC1A SIN3A IMP4 NUP210 SNU13 PRPF8 TXNL4A RBM28 HADHB NIP7 RPS15A ATP6V0C H4C1 SNRPD2 GTF2I ANP32A RCL1 RPS28 CIRBP ABCD3 SNRNP27 RTN1 ATP13A1 RPL35 CHP1 STEEP1 RPL30 UTP11 CLASP1 SOAT1 VAPA DNAJC2 RPL24 RPS19 ZNF638 RRP12 RAE1 SQOR MED10 CTNNA2 PUM3 ERCC3 TMEM214 ACTBL2 VRK1 OAS3 LGALS7 NDUFA5 SEC13 KIF22 URB1 KIN PICALM NOC4L SPTAN1 INTS4 CCDC124 TRA2B RPL28 EEF1A2 NOC3L DPY19L1 SURF4 NEBL MAK16 NUP188 PECR SLC4A2 SF3B6 H1-3 PES1 TRA2A AGR2 SUN2 TOP2B POGZ RPL8 PTBP3 RPL17 TAF15 GGH RPS4Y2 POLR2J S100A8 ITPR3 SRSF5 RPS20 PDS5B RPS27L EHD2 EMC3 USP3 CTPS2 DDX52 MYBBP1A CORO1C THOC2 MTA2 NUSAP1 INTS3 BRD3 DMAP1 TM9SF1 GLE1 MICU2 AKAP8 SP1 TRMT1L LSM8 ALDH3A2 NOL9 ERMP1 NCBP1 RPL34 LSM6 NVL ENY2 ASPH TBL2 TMPO BRI3BP BAZ1A GALNT2 BPTF HDGFL3 SLC25A3 OSBPL8 AKR1D1 CWC27 FHL2 PSMD3 PBRM1 HSD17B11 GCN1 CRNKL1 MAZ GLG1 ALYREF PSMB7 CEBPB LSM3 NDUFS1 RBM19 U2AF1 FLII RPS16 EXOSC10 LYAR MNT TMEM43 ZMAT2 CHTOP CAND1 SUPT4H1 RPL14 AKR1C3 DAPK1 RPL27 HNF4A ABCC1 ZNF384 TAGLN2 CHD4 ARPC3 CKAP5 PLEKHA5 RPLP1 DDX21 WDR5 SYNE2 EBP TEX10 PDS5A RPL10A IARS1 H1-0 S100A10 STIM1 DOCK5 RPL38 SYMPK SF3A2 RPF1 DDX49 LBR RPL35A UBA2 ANAPC16 ABCF1 RPL37A TRRAP TRMT61A SNW1 HP1BP3 GLYR1 P4HA1 CSNK2B RPL15 KDM1A SRSF3 SERPINB4 TXN CBX5 XTBD1 PIGK ABCC2 NUMB HMGB2 XPC PSIP1 HMGN1 HDGF RPL18A RPL21 RPS23 RPRD1B ZNF800 CCDC137 H1-4 BTF3 SRSF10 CCNK GAR1 FAU RAI1 SNRPA1 CDC40 H2AC21 LSM7 BCCIP GTF3C4 PSMD9 POLR2I ISG20L2 MPG SYF2 MAP7 SRP14 URB2 AAR2 SNRPD1 ORC3 CUL4B AP2M1 CLDN2 GPI ELOA DNMT1 EHMT2 MYADM RPL6 DRG1 RPL7A HACD3 SRSF7 FCF1 LGALS3BP TLN1 CSRP2 H1-2 AP2A2 AGK DHX36 GRAMD1C RPS27 WDR82 TMED10 H3C15 CXXC1 RPL36 CHAMP1 RPL18 UTP20 U2AF2 PPP2CB LARP4B PRKDC DYNLL2 SNRPF SUB1 SF3B5 WDR75 POLR1B ADNP SLC27A2 TRIR RPS24 SNRPD3 CYFIP1 CAMK2D VRK2 NOP58 HELLS KDM2A BANF1 POLE3 SUZ12 MYO1E TUBB8 NDUFS4 RIOX2 COQ6 RRP7A HNRNPR S100A9 RFC1 PARP1 EMC4 SRBD1 DDX54 SEC11A RPF2 DYNC1H1 PSMD6 NUP205 NOP14 COIL CCDC80 BMS1 MBD3 NUP58 POLR1E RPS11 RSL1D1 RPL32 SNRPA STAG2 BUD31 PDZD11 DYNLL1 RPL22L1 DDOST RPS4Y1 NSD3 TECR NDUFS3 NOP9 PHF6 PHF5A ADD3 GSTP1 RPS13 LSM5 LRRC59 TFAM ADD1 CTSD NUDT21 AHCTF1 CSNK2A2 UHRF2 FMR1 MECP2 DAZAP1 THOC6 MKI67 PWP2 NOL8 DEK ATM RPL10 GTPBP4 AP2S1 NAP1L1 SRP9 ABLIM1 ARPC5L NOL6 FGF2 YME1L1 CD2AP CTCF TRIP12 STT3B RPS9 ATP2A2 SRRM2 BAZ1B MGST3 PPIL3 TRAM1 RCC1 KAT7 PSMB4 SNRNP200 AP2A1 SNRPE CALML5 CASP14 USP39 DDX31 SPECC1
